Paper: PMC9373815
Gene lists read by software from the paper's tables and supplementary files (Rummagene). Names were converted to human gene symbols, whatever the organism studied; row order is not kept.

Column: thnov12p5691.nxml--Regulator
Caption: Table **2**  Adaptive resistance mechanisms to RAS-RAF-MEK signaling inhibitionAURKAautophagyAXLBCL-XL/ BCL-2BETCCL2CDK4/6CDK7/12chemotherapyCOT/TPL2CRAFERKFAKFGFRHAT1HDAC5HDAC familyHER familyHSP90IGF1RJUNMEKMETNRASOXPHOSP-TEFb complexPD-L1PDGFRαPI3K-AKT-mTORPP2ASETD5SHOC2SHP2Src familySTAT3SUZ12TBK1TGFβUSP28WNT5AYAP1ZEB1β-cateninβ1 integrin
Genes (24): CD274 HDAC5 MET PTPN11 USP28 CCL2 AXL TBK1 STAT3 ZEB1 PTPA MAP2K7 YAP1 NRAS WNT5A AURKA SETD5 RAF1 PTK2 JUN IGF1R SHOC2 HAT1 SUZ12
